Source: Rummagene, which extracts columns of genes from supplementary tables. Genes are given as human symbols even where the study used another organism, and not in the table's order.

Genes (5): JAK1, LIF, STAT3, JAK2, SOCS3
Column: genes-02-00280.nxml--Gene_Protein
Caption: mouse models then display later on during development or during adulthood many different disorders (**Table 1**)  Effect of gene targeting and overexpression of leukemia inhibitory factor (LIF)— pathway members in vivo and in ESCsLIFgp130LIFRβSTAT3SOCS3JAK1JAK2Shp2

Paper: PMC3924847
